Source: Rummagene, which extracts columns of genes from supplementary tables. Genes are given as human symbols even where the study used another organism, and not in the table's order.

Genes (178): BST1, CYTH4, CDC42BPA, POLN, TMEFF2, BAZ1A, PTS, CRYAB, HAUS3, TEX14, SPIRE2, DCLK2, DPH5, ASTL, SYT10, TEX12, SMYD2, CC2D1B, SLC35H1, PSMD7, KDM7A, DBNDD1, GBP1, STXBP6, PLBD2, ELMO2, CRMP1, AFF2, DST, STYX, DEF8, BBX, HMGCLL1, SLK, FOXP2, UBXN11, EGF, CD38, MXD4, CNTNAP2, CACNA2D1, PBX3, ORC1, STX12, POSTN, BCO2, C1QTNF7, FANCA, EBF2, NRXN3, GLI3, ANGPTL5, EYS, HSPB2, STN1, IRX2, DRC4, MTHFD1L, DSCAM, FILIP1, ZFHX3, RASSF2, ARID4B, MGAT5, FNDC3A, STK17A, PSMC6, CDH1, MEIS2, PPP2R2A, CBLB, KCNE5, NOVA1, NXPH1, SH3BGRL3, FAM20C, CHST8, SERTM1, RITA1, VWA5A, DDX27, SMAD9, SSTR3, FBXL5, NFAT5, CPEB2, SDHD, SULF2, KAT6B, PROM2, GNPNAT1, DLAT, SORCS2, GGPS1, ALG9, LIN28A, FERMT2, HIC2, PPP1R8, RIMBP3C, CEP126, CEP85, NIBAN1, SLC6A1, RFXAP, HECW1, TUT4, JAKMIP1, SDSL, CCDC102B, RAC2, TAFA5, PRNP, TUBB3, IL18, RAD51C, KITLG, ASB7, NQO1, PRPF38A, SLC8B1, TRHDE, PCDH9, ADAMTS7, AMPH, SLC23A2, WWP2, HS3ST5, ALDH1A2, TENM4, CDH3, TMTC3, ARHGEF3, RNF2, SSTR1, C1QTNF6, CAMKMT, NOB1, DLC1, CERS3, LHX5, CDH12, MOCS1, FBN1, PTPRO, RBMS3, MGST1, PRKCE, LSAMP, TCF25, APP, PIH1D2, BLVRA, NCAM2, MC1R, PLA2G15, LAMA4, B3GALT5, FAR2, GABRG1, DAAM2, PIAS1, TPCN1, LRP4, SASH1, UNC5B, CRYBG2, SNTG1, NXT2, SH3BGR, EPHA3, DGKI, ANKRD11, DIXDC1, TBCK, COQ8A, GPR37, BRINP3
Column: pone.0250392.s014.xlsx-S8_table-Unnamed_2
Caption: Selective sweep of yellow skin.(XLSX)  Click here for additional data file

Genes (173): CSMD1, MYH9, MICALL1, ATG7, LIPA, BAIAP2L2, NAE1, WDR4, SOX21, CAVIN4, WDR64, STAB2, DGKB, DPYD, HERC4, EIF3L, KCNK5, DPF1, MIEF1, PIEZO2, CHD6, NAB1, MAFF, IFIT5, AGMO, ALDH1L2, BANK1, YAP1, RNLS, TGDS, TACR3, TDRD9, EYS, CTNNB1, DACH1, DNAH7, SLC25A15, RALYL, ADAMTSL3, COL21A1, RBL1, BEND2, FZD8, DMD, MYPN, DCT, GJD4, CRPPA, GPR180, TMEM123, SLC71A1, AMBP, SEMA5A, OTOP1, PLA2G6, KIF1B, ULK4, CUL1, SLC35A3, CADM2, STX18, POLR2F, STXBP6, CSNK1E, DHX15, CALHM5, GGA1, PAWR, SLC16A8, GRIP2, RWDD1, GBF1, HRH1, IMPA1, TRIOBP, TPTE2, KITLG, NCAM2, MPST, RAB28, ROS1, GUCA1C, GABRA3, CIMIP4, SH3BP1, CACNA2D1, CNTNAP2, GABRQ, MRPS9, XKR4, PLA2G4A, DLC1, TTC8, DSE, TMEM117, SYT1, EVL, ANK2, PHF14, MICAL3, SORBS1, EXTL3, ABCA13, SLC39A10, ARRDC5, NPAS3, PDE5A, MITF, KHDRBS2, CDC14A, FRMD4B, DKK2, STARD13, EZH2, UFL1, DRD5, GRM1, PTPRM, FABP2, CH25H, GPC5, FRK, WASHC4, NRARP, TFEC, CALHM6, SLC16A12, VPS41, CALHM4, EML1, NDUFV3, NSD2, THSD1, TST, SPOCK1, ADGRB1, PAG1, EML5, LGALS1, MEOX2, CHMP4C, PDXP, TMEFF1, ZMIZ1, PDE9A, TMEM184B, RNF144B, ELFN2, NOVA1, YPEL1, TMEM150A, TMPRSS6, SOX10, MGAT3, ELP4, CA7, KCTD17, HSD17B14, AKAP6, ZFAND1, GRM5, CDH8, NOL12, ENPP3, GSC, ARFIP1, SNX16, PICK1, SYNJ2BP, PPIL2, PDP2, EML4, TRAPPC3L
Column: pone.0250392.s016.xlsx-S10_table-Unnamed_2
Caption: Selective sweep of fat deposition.(XLSX)  Click here for additional data file

Genes (180): TRHDE, EVL, DIAPH3, CDH12, DAB1, AMN, KLHL1, KIF3B, SRSF6, TBXAS1, DYNC1H1, LRFN2, GPC5, ASXL1, ACCSL, PURA, NELFCD, KANK4, ARHGAP22, SLC35F3, POLDIP3, NFIA, SLC25A47, WARS1, CNTNAP2, DIP2B, WDFY4, CLDND1, ASPNAT, PPP4R3B, MXD4, ALCAM, MOG, PIEZO2, SOX1, PAH, PPT1, PAPOLG, PITHD1, DLAT, ERCC6, HS3ST1, TM9SF4, COL4A2, GNAS, TMEM128, CSMD1, EYS, PPM1B, GPR15, CACNA2D1, ITGAD, ASCL1, PRELID3B, EML5, BLNK, ROBO1, TNFAIP2, ZNF518A, POLN, APCDD1L, DRD5, RAB31, PPP2R5C, L3MBTL1, STX18, PLEKHH2, ELOA, PIH1D2, TCHH, WDR25, MYOF, CCDC93, SLC25A29, ADAMTS17, LARP4, ELF1, EBF2, GPR26, YY2, CNMD, PLAGL2, SIM2, RAB22A, NRXN3, DMRTA2, HPGDS, PEX1, GALE, CBLB, NOVA1, DIXDC1, BARHL1, KNOP1, CYTL1, PTPRM, CLXN, BCL11A, SORBS1, TM2D1, PDGFA, TAPT1, RBP1, EML1, DOCK5, TENM2, UQCRC2, GPR68, ATF7IP, CAP1, EXOC3L4, GBE1, CPXM2, GLI3, FBN3, DIO3, OR10A7, CCNJ, TMEM132D, NXPH1, GNAL, PRKAG2, PFDN1, ADD1, CDC42BPB, NMNAT3, OTOP1, RBM48, SMARCAD1, METTL15, HSPB2, PRKG1, CFAP77, LSAMP, SON, VIP, MAP3K7, RPL11, NSD2, STK32B, ANKRD60, HAUS3, CRYM, TUBB1, DDX31, GART, PATJ, NALF1, BOC, ZMIZ1, EPS8, GLRA2, MARK3, DLK1, PIK3C2G, SUGT1, PRIMA1, HSP90AA1, NOG, CFAP36, SH3BP2, FAM133B, AGBL4, BEGAIN, MYCT1, CCDC88A, PCDH9, CYRIA, MAPK8, CTSZ, KTN1, LYPLA2, HLCS, ZBTB49, NAB1, EXOC3L1, ATP5F1E, POFUT1, DEGS2, PROM1
Column: pone.0250392.s015.xlsx-S9_table-Unnamed_2
Caption: Selective sweep of body size.(XLSX)  Click here for additional data file

Genes (177): TMEM135, ENOX2, ADGB, IGSF21, MRPL39, TBC1D22B, SRSF10, CSPP1, DPH6, TM4SF4, TM4SF1, CCDC178, ZFHX3, CTNNA3, SLC45A1, CDH12, RYR3, ARFGEF2, TAT, CEP290, ADAT1, RHOBTB2, FLRT2, TWSG1, DBNDD1, SLC39A6, VOPP1, PADI2, GPR119, MC1R, TUBB3, GJA8, MYT1L, TNFRSF10B, MYO1B, STAT4, STAT1, RAB38, FZD10, LYPLA2, SMPD3, RNF13, MAPK14, TPK1, MAPK13, EFHC2, HMGA2, NOB1, ABITRAM, PEBP4, CP, PIWIL1, TM4SF18, GFM1, CNR2, PCDH9, MARS2, DDX27, B3GNT5, PARK7, MARVELD3, EYS, WASF3, COMMD2, CYTL1, JAM2, ADGRD1, MBOAT2, KARS1, KITLG, AGMO, CHST4, ROBO1, DRC4, TENM2, DEF8, CDH22, PSMD7, HTR1F, CTSZ, STXBP5L, IGFBP3, TNFRSF9, WWP2, AIFM1, PLA2G15, EDN3, CHST6, CHMP7, STK32B, HPS3, TRIP13, SLC25A36, ERRFI1, ETNK1, PHLPP2, TMTC3, FAABTP, LANCL2, GJA5, GALE, CHMP1B, LRFN2, SAMSN1, TOX3, ARHGEF3, IGFBP1, SPIRE2, GABARAPL2, RAB32, GRHL3, TMEM231, STX2, WWTR1, ZFC3H1, HMGCL, SEC61G, LIN54, MLF1, CDH1, MCF2L2, GRM5, TERF2IP, ADCY1, LXN, ATP5F1E, RARRES1, ADARB1, LMOD2, FHL5, ARHGEF10L, GLS, ZC3HAV1, PIM1, ARID1A, BLVRA, TUBB1, KCNIP4, GNAS, LRRC4C, MRPS16, IL17RD, ACP6, MYOM3, ZNF831, EGFR, ELMO2, IRX1, INPP5A, ST8SIA1, JAKMIP2, TCF25, PNRC2, CTNNAL1, CDC23, SDHB, SLC12A7, LDAH, SLX9, FANCA, NCAM2, CDH3, NELFCD, SLC25A14, UFL1, WASL, PRELID3B, ROBO2, SLC35H1, FUCA1, RBMX2, ARFGEF1, GLI3, ATP1A1, PFN2, ANKRD12, BRPF3
Column: pone.0250392.s013.xlsx-S7_table-Unnamed_2
Caption: Selective sweep of dermal hyperpigmentation.(XLSX)  Click here for additional data file

Paper: PMC8923445
